Source: Rummagene, which extracts columns of genes from supplementary tables. Genes are given as human symbols even where the study used another organism, and not in the table's order.

Genes (15): IFNA1, IFNA10, IFNA14, IFNA16, IFNA17, IFNA2, IFNA21, IFNA4, IFNA5, IFNA6, IFNA7, IFNA8, IFNB1, IFNE, IFNK
Column: 41541_2024_829_MOESM1_ESM.pdf-0-Unnamed_0

Paper: PMC10883980
